Paper: PMC8324901
Gene lists read by software from the paper's tables and supplementary files (Rummagene). Names were converted to human gene symbols, whatever the organism studied; row order is not kept.

Column: 41467_2021_24661_MOESM4_ESM.xlsx-IPA_Analysis-fig_2f-2000-2018_QIAGEN_All_rights_reserved
Genes (728): ABCA1, ABL1, ACE2, ACHE, ACOX1, ADA, ADAM10, ADAM17, ADAMTS12, ADCYAP1, ADGRF5, ADIPOR2, ADM, ADORA1, ADORA2B, ADRB1, ADRB3, AGER, AGTR1, AHR, AHSG, AIP, AIRE, ALDH1A2, ALDH2, ALOX15, ANGPTL2, ANPEP, ANXA1, APC, APOA4, APOE, AQP11, AR, AREG, ARHGAP21, ARID1B, ARL5B, ARNT, ARRB2, ASCL1, ASXL1, ATF1, ATF3, ATF4, ATF6, ATG7, ATOH1, AXL, AZI2, B3GNT2, B4GALNT1, BCL3, BDNF, BICC1, BIRC2, BMPR1B, BRAF, BSCL2, BTK, BTNL2, C1QTNF1, C3, C3AR1, C5, C5AR1, CARD9, CASP8, CASZ1, CAV1, CBFB, CCKBR, CCL3L3, CCN2, CCR1, CCR2, CD180, CD200R1, CD274, CD28, CD36, CD38, CD4, CD40, CD40LG, CD6, CD70, CD80, CD86, CDK2AP1, CDK8, CDKN2A, CDX1, CEBPA, CEBPB, CEBPD, CEBPE, CFTR, CHADL, CHUK, CISH, CLDN6, CLEC1B, CLEC4D, CLEC6A, CLEC7A, CNR1, COCH, COLQ, COMMD1, COMMD3-BMI1, CREB1, CREBBP, CREM, CRIPTO, CRKL, CSF1R, CSF3, CTLA4, CTNNB1, CTSK, CX3CL1, CX3CR1, CXCL10, CXCL2, CXCR3, CYB5R4, CYLD, CYP11A1, CYP27B1, CYP2E1, DAB1, DBH, DDIT3, DGCR8, DGKZ, DICER1, DIO2, DIO3, DLL3, DLL4, DLX5, DMD, DMP1, DMRT1, DNMT3A, DNMT3B, DNMT3L, DOK2, DOT1L, DSPP, DUSP5, DYSF, E2F1, E2F5, EBF1, EDN1, EED, EGLN1, EHD3, EIF2A, EIF2AK1, EIF2AK2, EIF2AK3, ELK1, ELK3, ELK4, ELOVL5, EOMES, EP300, EPAS1, EPHX2, EPN3, ERBB2, EREG, ESR1, ESR2, ESRRG, ETS1, ETS2, EZR, F13A1, F2RL3, FABP4, FADD, FANCC, FAS, FASLG, FCER1G, FDFT1, FECH, FEV, FGA, FGF18, FGF2, FGFR3, FLT3, FN1, FOS, FOXA1, FOXA2, FOXC1, FOXO1, FOXO3, FSHB, FST, FYN, G6PC3, GABBR1, GAS6, GATA1, GATA2, GATA3, GATA4, GHR, GIPR, GLI1, GLI2, GLI3, GNAI1, GNAI2, GNAI3, GNL3, GPAM, GPC1, GPD1, GPER1, GPR132, GPS2, GREM1, GSTP1, GSX2, HAVCR2, HCAR2, HDAC4, HDAC7, HDC, HES1, HEY2, HIF1A, HIF3A, HMOX1, HNF1A, HNF1B, HNF4A, HNRNPA2B1, HOXA10, HOXA13, HOXC8, HPX, HRAS, HRH2, HS6ST1, HSD17B14, HSF1, HSP90B1, HSPA9, HTR7, HTT, ICAM1, ICMT, ICOS, ID2, ID3, IFI16, IFIH1, IFNAR1, IFNB1, IFNG, IFNGR1, IFNL3, IGF1, IGF1R, IKBKB, IKBKE, IKBKG, IKZF1, IL10, IL10RA, IL12A, IL12B, IL12RB2, IL17A, IL18, IL18BP, IL18R1, IL1A, IL1B, IL1R1, IL1RAPL1, IL1RN, IL2, IL21, IL22, IL27, IL27RA, IL36B, IL36G, IL4, IL5, IL6, IL6R, IL6ST, IMPACT, INHA, INSIG1, INSR, IPMK, IRAK1, IRF1, IRF2, IRF4, IRF8, IRS1, ISL1, ITCH, ITGA1, ITGA3, ITGA5, ITGAM, ITK, JAG2, JUN, JUNB, JUND, KCNE3, KCNK9, KCNQ4, KDM1A, KDM5A, KIDINS220, KISS1R, KITLG, KL, KLF15, KLF2, KLF4, KLHL40, KMT2A, KMT2D, KRAS, KRT17, LAMA4, LAT2, LAX1, LDLR, LEP, LEPR, LGALS1, LGALS3BP, LGR4, LGR5, LHX1, LHX2, LIF, LIPE, LMNB1, LMX1B, LPCAT3, LRP1, LRP5, LTB4R, LTBR, MAD1L1, MAP2K1, MAP2K3, MAP2K4, MAP3K1, MAP3K14, MAPK1, MAPK14, MAPK8, MAPK9, MAPKAPK2, MAPKAPK3, MB, MBD3, MBTD1, MED1, MEF2A, MEF2C, MERTK, MESP2, MFN2, MGP, MMP14, MMP7, MMP9, MPZ, MRTFA, MSGN1, MSR1, MTA2, MTF1, MTOR, MTTP, MUC2, MXD3, MYD88, MYH9, MYOCD, MYT1, NAA10, NANOG, NCEH1, NCF4, NCK1, NCK2, NCOA2, NCOR2, NCSTN, NEK7, NELFB, NEUROD2, NFAT5, NFATC1, NFATC2, NFATC3, NFIB, NFKB1, NFKB2, NHLH2, NKX2-1, NKX2-2, NKX2-3, NKX2-5, NKX3-2, NKX6-1, NOD2, NOS1, NOS2, NOTCH1, NPC1, NPM1, NPR1, NPY, NPY1R, NPY5R, NR0B1, NR1D1, NR1H2, NR1H3, NR1H4, NR1I2, NR1I3, NR2F1, NR2F2, NR3C1, NR3C2, NR5A2, NRIP1, NRTN, OGA, OGT, OLIG1, OLR1, OSM, OSTM1, OXTR, P2RY4, P4HTM, PBRM1, PCYT1A, PCYT2, PDE3B, PDK2, PDPK1, PDX1, PFKFB3, PGR, PHB2, PIK3CG, PIK3R1, PINK1, PIP5K1B, PKD1, PLA2G10, PLA2G4A, PLAT, PLCB3, PLK4, PLTP, POLR2A, POMC, POR, POSTN, POU2F1, POU4F1, POU4F2, POU5F1, PPARA, PPARD, PPARG, PPARGC1A, PPARGC1B, PPIF, PPP1R13L, PPP1R15A, PPP1R1A, PPP3R1, PRDM1, PRF1, PRKAA1, PRKAA2, PRKCD, PRKCE, PRKD1, PRMT2, PROC, PROX1, PRRX1, PTCH1, PTCH2, PTEN, PTF1A, PTGER2, PTGER4, PTGES, PTGS1, PTGS2, PTH, PTHLH, PTK2, PTPN11, PTPN22, PTPRJ, PTX3, RALBP1, RAMP1, RARA, RARB, RARG, RASGRP4, RBPJ, RCAN1, RCE1, REL, RELA, REST, RETN, RETNLB, RGS10, RHO, RICTOR, RIPK2, RIPK3, RORA, RORC, RPE65, RPL22, RPS6KA5, RPSA, RPTOR, RSPO3, RUNX1, RUNX3, RXRA, RXRB, S100A8, S1PR1, SALL4, SCAP, SCGB1A1, SCIMP, SCX, SEL1L, SELENOS, SENP1, SENP6, SERPINE2, SETDB1, SFTPA1, SFTPD, SGCA, SGK1, SGPL1, SGPP1, SGPP2, SHH, SIRT1, SIRT3, SIX1, SIX5, SKIL, SLC13A1, SLC16A1, SLC16A3, SLC18A3, SLC19A1, SLC25A13, SLC39A8, SLC4A1, SLPI, SMAD2, SMAD3, SMAD4, SMARCA2, SMARCB1, SMO, SMTNL1, SOAT2, SOCS1, SOCS3, SOCS6, SOX17, SOX2, SOX4, SP1, SP3, SPHK1, SPI1, SPIB, SPINT1, SPP1, SPRY1, SPRY2, SPTLC2, SREBF1, SRF, SRSF2, ST14, ST8SIA1, STAP2, STAT1, STAT3, STAT4, STAT5A, STAT5B, STAT6, STING1, STK11, STK3, STK4, STK40, SUB1, SUMO1, SUZ12, SYK, TAF4, TBK1, TCF15, TCF7L1, TCF7L2, TERF2IP, TET1, TET2, TFAP2B, TFAP2C, TFE3, TFRC, TGFB1, TGFBR1, TGIF1, THBD, THBS4, THRA, THRB, TIA1, TICAM1, TICAM2, TIMP2, TIRAP, TLR2, TLR3, TLR4, TLR6, TLR7, TLR9, TNF, TNFRSF1A, TNFRSF1B, TNFRSF4, TNFRSF9, TNFSF11, TNFSF12, TNFSF4, TNIP1, TOLLIP, TP53, TP63, TP73, TRADD, TRAF2, TRAF3, TRAF5, TRAF6, TRAIP, TREM1, TREM2, TRIM21, TRPS1, TRPV1, TSC1, TSC2, TXNIP, TYRO3, TYROBP, UBA3, UCP1, UCP2, UGCG, USE1, USP18, USP7, VAV2, VAV3, VDR, VHL, VIP, VSIR, WASHC1, WNT3A, WNT5A, WT1, XBP1, XIAP, XPA, YWHAZ, ZBED6, ZBTB16, ZBTB20, ZBTB7B, ZC3H12A, ZEB2, ZFP36, ZFPM1, ZMPSTE24, ZNF106
